Source: Rummagene, which extracts columns of genes from supplementary tables. Genes are given as human symbols even where the study used another organism, and not in the table's order.

Genes (16): NDUFS7 NDUFA8 ACO2 CS NDUFV1 ACAT1 NDUFS6 NDUFB4 NDUFC2 OGDH NDUFB7 ACAA2 SUCLG1 ACADS NDUFAB1 NDUFB3
Column: animals-15-00887.nxml-Table_2-Module

Paper: PMC11939516
